Paper: PMC9846543 (part 3 of 6)
Source: Rummagene, which extracts columns of genes from supplementary tables. Genes are given as human symbols even where the study used another organism, and not in the table's order.

Column: Table1.XLSX-Sheet3-Unnamed_2
Caption: Click here for additional data file
Genes (2498): IGFBP3 NMUR2 TCAP PIERCE1 ADAMTS2 BOP1 RUFY4 CACNA1E LIPG UBD FGF20 DRD1 KLHL31 MESP2 CLDN9 HMHB1 IDO1 OTOG E2F7 MTFR2 PRB4 NUP62CL OAS2 PTPRU HEYL ETV4 ASPM ESM1 COL1A1 ACTRT2 SEPTIN3 NICOL1 RIPPLY3 STK32C SDS ONECUT1 MARCKSL1 FGL1 DIAPH3 CST1 C20orf173 DIO1 FAM227A ONECUT2 LAIR2 LRRD1 MSX2 TRPC5OS APOBEC3B CHML CHRNA5 H1-6 PAQR9 DKC1 ALOX15 CFAP97D1 MS4A6E CXCL6 APOC2 TAF7L CFAP107 GABRA3 FOXI3 RFC4 VWCE ZFP69B ZNF239 ZDHHC9 UNC5A LRP2 CLEC19A E2F1 RFPL4B QPRT CYP4F8 GREP1 NKAIN4 RPL3L PCNA RPL22L1 PRR36 COL12A1 ZNF789 CGAS EPPIN SAG CACNG3 MELK EPOP IGFL4 RSPH10B H2AC18 H2BC18 OR1A1 RDH8 DAO C11orf16 EPHA10 TNIP3 C4BPA ZNF888 GH2 OR4K2 APLN MAGEA11 RHOXF2 EME1 CPLX4 GFY ZSCAN10 WFDC10B NEK3 C5orf58 MAGEB16 MYO1B MANEAL MLXIPL DMRTB1 MUC16 CALB1 H2BC6 CDC25A SUV39H2 GRAMD2A KNTC1 KIAA1549 FAM194C DSPP OR2D3 CFAP43 USP50 CCDC70 PROC LHFPL3 GBP7 TERT ASB15 CTHRC1 LRRC30 ELOA2 PRSS33 KRTAP3-1 ERI1 CSAG2 BEST2 AMHR2 APOE NCEH1 PKMYT1 C9orf57 CPN1 EGF PIP H3C15 SLC6A14 EPHX4 TNNI1 RAC3 GZMB CEMIP2 SIRPD DMRTC2 TRIM75 CFB TMEM89 PNMA6E ASTL BCAT1 SLC6A7 SPATA45 DCAF8L1 UNCX NETO2 CCNP C6orf15 DCAF13 BRIP1 KRTAP1-5 TICRR SLC22A8 ENTPD2 PNMA3 DPY19L1 CCDC194 KREMEN2 SAA1 RNF43 NOP2 LRRC74A GALP HOXA10 EPHB4 KIFC1 C12orf75 CCDC150 COMP HMGA2 ERMN ORC6 CENPS LHX1 RTN4RL2 CXCL5 OR2Z1 CXCL9 MTHFD1L SLC22A10 LINGO1 SRARP DSCC1 MEST BANF2 DEFB126 CCNA2 CFAP65 TMEM278 H4C1 CKLF-CMTM1 ALB PRSS37 ASGR1 DNAAF4 CNBD1 INSM1 DNAH12 NEK2 PPBP MSR1 STRA8 APOA2 HMGA1 TEX48 TLCD3B H2BC11 FBXW10 PRSS51 SLC15A5 ERVW-1 PIWIL1 TLE6 ATP2C2 PRH2 FGF3 ADGRD2 FBXO43 OR6C65 BLACAT1 RHPN1 HSD17B3 FMR1NB CES5A LIG1 FGFR4 GSDMB GPR160 ZNF195 RFPL4A NXF3 KCNH3 MUC12 OR7A5 COL7A1 SMIM21 IFITM5 SALL4 OR1J1 STPG3 CLDN19 FOXL2 EFNA4 TEX19 RAB3IP AGBL2 PLG LMNB1 LY75 GLB1L3 VAX2 KRTAP10-4 FAM81A LRRC36 DTL HOXC12 PYDC1 CT55 MYOD1 RGPD2 PADI6 PIMREG CXCL1 TDRD1 S100A5 IGFBPL1 STRIT1 KRTAP5-5 SP5 XAGE1A PROZ COL8A1 TMEM270 HAGHL ERFE MIP ZIC1 NANOGNB MC3R SKA1 TOP1MT HNF1B LKAAEAR1 DUXA NME1 TSPY9 CAD CALR3 GPR19 MEPE H3C12 PRSS58 RXFP3 SLC35E4 SPANXC LRRC15 DARS2 IQCF3 GAD1 NLRP9 IFNL2 GHRHR CT45A1 PRB1 APOBEC4 WFDC9 MCM4 PRR5-ARHGAP8 AKR1C8 TRIM10 ONECUT3 LRRN4 NPIPA8 SFRP4 DTX4 SPP1 SLC28A3 ZCCHC13 GGCT RAD54B GPR176 SYNGR4 GYPA CAPN12 FOXD4L5 DCSTAMP TMEM212 LAMP3 IL37 PRIM2 DNMT3B BPIFA2 SAXO5 MSH4 MBD3L1 CSE1L TYRP1 PRR19 CSN2 CTAG2 KLK14 FOXR1 OR8B12 INHBC POU2AF2 HES6 NPFFR1 CDK6 FOXP3 LAMC2 CABP4 GJB7 ARGFX KIF24 TBX15 CCNE2 WFDC10A H2AC4 ZNF723 PAH DPPA3 PKDCC GDPD4 NCAPD3 HNRNPCL3 KRTAP5-7 DRGX TOPAZ1 MC2R STC2 KCNMB3 GALNTL6 GLYATL3 B4GALNT4 TRPM5 TSPAN13 FCGR1A PTK7 ZIC2 FBXO2 MMP1 PRB2 DPPA2 ANGPT2 DCDC2 MZT1 GBP4 GJB4 CDSN WDR90 SLC35D3 SLC5A2 MMP8 LRRC69 ZBTB8B BRIX1 BTN1A1 SLCO1B1 CREG2 SAGE1 TM4SF19 POLD1 MLEC FAM9B SLC22A6 ATP2A1 SPAG5 ADGRA1 RSPH6A GPC2 AXIN2 TEAD4 XIRP1 TXNDC8 MCM3 SLC11A1 MYADML2 DIO3 IL13RA2 FNDC11 SGO2 RAD51AP1 ENC1 CADPS LOXHD1 CACNG6 CCDC73 CLEC2L ARPC1B PRDM7 CYP27B1 MYOG DNAJB13 CSMD2 MMS22L CYP26A1 DNAJC5B SYNDIG1 HHIPL2 MAGEC2 HBQ1 RNF183 PAX7 ZNF385C DCLK3 NTMT2 ZNF705A FXYD5 OR5AC2 CRH GLIS3 CGB8 TBC1D3B DOK7 KIF2C OR12D3 DMRT1 GJB1 QPCT BPIFB6 PHACTR3 APELA ISM2 CDKN3 TAL2 RACGAP1 SLC22A9 GRIN3B BIRC7 CKLF ZNF648 PAGE5 SKA3 TRIM49B MIOX PLAC1 SEZ6L2 ACAN P4HA1 CFAP57 TRIM31 YBX2 CCDC148 SLC26A8 FER1L5 CLCN4 OXTR TMEM201 DPYS COL5A3 CIMIP5 NOX1 AKAP4 CDCA8 DNAH3 KIF11 GRM8 FBXO41 TMPRSS7 CALCR DNAAF3 ANKRD30A VCX3A TNFSF15 CENPE CKS1B ASGR2 VAV2 RD3L MCM2 OR7G1 MINAR2 CFHR3 EIF4E1B CHD7 SLC30A2 GMNN PRSS21 FAM209B MYH7B H4C9 FXYD2 SAPCD2 IZUMO3 PKD2L1 RNF207 ERVV-2 CFHR4 GRM4 CPN2 GJA10 PLOD3 EFNA1 PRAME ZNF525 SEMA5B WDHD1 ARTN RHEBL1 TAS2R4 KLK6 ATAD3B CDH11 DHRS2 CCDC78 DSG2 OTUD6A MMP10 GABRD ASPN FCGR2A BUB1B IGBP1C OAS3 BTBD16 HCRT GBX2 DBX1 TCP11 TMC7 RDH16 KPNA2 PTPRO PNPLA5 POU6F2 IL4I1 ARL14EPL CEACAM6 CGB5 KNOP1 HOXB9 MFAP2 TPX2 CCDC166 RNASE10 PMEPA1 OR5M11 C20orf204 KCNJ14 LIN28B ERCC6L DNAH14 CCNE1 HAO1 ANKEF1 TNFRSF10B LYZL4 NKX2-4 KRT40 TAS2R60 ARL9 ADAMTS14 CYP24A1 BRS3 PLA2G7 KRTAP5-9 ISG15 CCDC63 NUP107 SLC36A3 MEIOB IFITM1 PAGE2 OTOA PSRC1 CIMIP2A ZP3 FAM111B YDJC OLFML2B PARP14 ACTBL2 GPC3 P3H4 CIMIP2C SLC24A2 DNAI1 CSRP3 KCNU1 TNFSF18 FOXR2 DEPDC1 C4BPB CFAP61 CLN6 CNMD KRTAP10-6 IGFBP1 SERPINA10 KRTCAP3 RCN3 FANCD2OS TGIF2LX DBF4 RTKN BBC3 TNNC2 GFI1B UHRF1 CCDC33 SLC52A2 LIF WARS1 ROS1 MND1 H4C2 NOTUM MGAM2 SRMS LIMK1 POLR1C PPEF2 NR2E1 KIF14 HDGFL1 ERBB2 FOXD4 CD80 SIX4 CLDN16 SCARB1 SLC30A3 FOXE3 SEC61G CROCC2 SSMEM1 CAPN11 OR6S1 ALPG AUNIP FAM221B FNDC7 CA5A ASPSCR1 SEPTIN14 KLK4 ARRDC5 CPLX1 ZNF485 LEKR1 STARD3 COL27A1 FRMPD2 TGM4 OSM NEUROD2 WFDC11 PBK XPO5 COL4A1 PRAMEF20 TTC16 C10orf95 DNAH2 PSG11 TRIM15 SH3KBP1 KLHL35 LPO SPINT4 KRTAP5-6 ZPBP2 LYG1 SPOCD1 SSX1 RUMY1 PRSS55 NKX2-5 DNAH17 CENPH HOXC8 SLC12A7 TDRD6 GBX1 KCNK9 ASCL5 VWA5B2 ERVV-1 ITIH1 OR2C3 NDC80 WT1 CFHR2 HTR2C MYBPHL RCOR2 APOH ARMC3 OR52B2 C1orf105 SMKR1 FOXL1 CNPY1 C2CD4A PLSCR2 TNFRSF25 TLCD1 INSL4 SPACA7 SHISA2 CDC20 CRX HSF2BP LYAR AMBP HCAR1 ERVMER34-1 TTPA FANCA ANP32E CFAP161 H4C15 RTN4R OR2B6 NR6A1 H1-5 FRMD5 STYXL2 DLL3 CHAF1A CXCL8 FOXD1 OR7D4 H2AC19 SYNPR RUMY4 CRYBB2 ABCA13 AHSG CYP11B1 PCDHA11 TTYH3 BRI3BP ZNF468 CACNG8 C5orf46 GRM5 MYBPC1 SLC38A4 CST2 PGAP3 ADAMTSL2 CAMKV TYMS SPP2 OR11G2 IGFL2 POC1A CMTM8 RASGEF1A MCEMP1 TARBP1 EXD1 KCNA10 SPTBN5 PASD1 GALNT9 KIF20B BPIFA1 IQCM VTN MAP3K15 RBMXL2 C5orf47 TUBA3C RPGRIP1 NALF1 CIT PLEKHG4 FOXS1 GAS2L3 DTYMK MSH2 OIP5 HOXC9 LYPD8 KIF23 C19orf84 MAPK8IP2 SBK1 MMP3 CA6 OTX2 TLX1 SNRPD1 CNTNAP2 CORIN HSD3B7 VCX2 CDCA2 UCN2 CCL3L3 MAGEA10 TMPRSS5 TNFRSF10A KCNJ18 TMSB15A PHLDA2 DLX2 FAM167A CD177 MYH6 MOV10L1 CCDC187 BRCA2 CD55 EZHIP FOXD4L6 ISYNA1 KRT9 HRK RGPD4 NMB SLC1A6 HSP90AA1 LHX2 MSH5 HS3ST2 H4C14 BIK RNF113B SSX3 PRR23E WNT11 SLCO1A2 PRR20G COL1A2 OR4D5 TRABD2A DYNC2I2 ZNF729 RELL2 ZNF69 TBPL2 NUP210L PRDM14 CDKN2A FAM91A1 MEGF11 ADAT2 COL3A1 TMC2 KLK2 CFAP206 KRTAP24-1 OR10Q1 LGSN CFHR5 F2RL2 SELENOV HELZ2 PPEF1 WFDC3 CDH3 IZUMO1R ANKRD30B TDRD5 OVOL3 DCAF4L1 RANBP17 NCR3LG1 TPBGL CLDN6 DLGAP5 PUS7 ZNF469 RBP4 MRGBP CLEC18C SPTA1 LYPD4 AQP9 GARIN1B CHRM5 ACYP1 RNF148 ZNF683 ALPP STOML3 KCNV2 FSCN1 EZH2 NTS SSX4 IFNL1 HOXB7 RHOXF2B DKK2 GUCY2F FAM47C F5 CEMIP OR10G2 CLEC5A FANCB TRPV5 CAMK2N2 PSG7 ZNRF4 SSTR5 PPP4R3C KRTAP5-1 DRD5 ADAM30 RNF32 SPACA1 TBATA MMP9 GRXCR2 LGR5 HOXD11 PKHD1 SRCIN1 TTLL10 MYO3B ACCSL STRA6 ITGAX IQANK1 KMT5C CTSV STIL SUN3 CEP55 F2 PRSS56 ACOD1 ANKRD1 KHDC1L C19orf81 PGGHG IFI30 AGRN KNG1 ACTL8 MYL1 KRT27 ZBTB9 OPALIN BUB1 DNAAF6 PARPBP CCDC197 TGM6 IL11 GTSF1 TBR1 TAS2R1 DNAH5 LIN9 HYDIN ATAD2 CHSY3 ATP6V1B1 CNGB3 RBL1 HOXC13 CABS1 FAM9C GRB7 CLEC2A CCNB3 RP1 EPHB2 KCNG4 TMEM269 SH2D7 PACC1 TSPY10 DPPA4 ADAMTS18 MYH1 CXCL3 CACNG4 PCSK9 GPR152 KLF14 ZNF730 BPIFB4 BARHL2 CD274 MMP14 ASF1B DMP1 OR4D10 URB2 SUCNR1 MAGEC1 CLPSL1 CACNA1F KIAA1549L MCM10 KRTAP4-4 H3C11 PRODH2 STRC UBL4B SLC22A12 GINS4 DEPDC1B KRTAP2-3 CBX8 FBN3 RNFT2 DUSP9 STRIP2 SLC68A1 CCDC62 NAT16 C10orf53 RAD21L1 TSPYL6 GSX1 MPP4 CLCN5 RIPK2 CCT8L2 KIAA0319 HOXC10 MINDY4B MAMDC4 HPX PI15 GDF15 CDC20B GAL3ST2 GCM1 DNAJB8 ATAD5 ADAM18 SULT6B1 OR1N2 IL20 HP NPM3 WNT2 SPATA21 DDN BMP1 BID KISS1R C8orf74 ANK1 EVA1A TUBB8 CST4 H2BC13 CRYGC ADAM8 HOXC6 LRP8 TRIM72 RCC2 TWNK TRIM43 SP9 CSMD1 ESX1 OR10G3 DYDC2 PRC1 ZGRF1 MXRA5 CD300LF OR10A5 SLC29A2 TRMT6 MATN3 DDX21 PPIAL4H ECE2 RPP25 SLC35F4 FMO1 BEND2 CLEC6A EPO PODXL GTPBP4 OR51F2 CRYGB SLC4A11 MMP11 KIF26B OR8A1 OLIG3 RAD54L ZAR1 ASB18 ZFP57 AKR1C4 SNORC COL6A6 EFCAB5 CHIT1 IQGAP3 CEACAM8 OR8G5 ZIM3 SAA4 TREM2 SLC5A6 MELTF MYB RCC1 ADAMTS12 FOXD4L4 R3HDML GABRP IGFL3 GGH HTR3D SCD FOXL3 OR2G3 TAFA5 KIF18A PSAT1 VGF TONSL SERPINA7 RFX8 F7 IFNL3 HASPIN SLC22A11 BCL2L12 LCN1 HAO2 MAPK15 ANO3 PRSS38 HRG SPDL1 DRD2 MAGEA2 OR1A2 MYH4 CLDN4 H4C13 SIRPB1 SPC25 UBE2S SERPINE1 OR56B4 CATSPERQ HAND1 FERMT1 VEPH1 OR1F1 HOXC11 DRICH1 LHFPL5 COL22A1 CSAG1 ARHGEF39 EMX1 BATF2 MDK SAA2-SAA4 MEX3A UTS2 TACC3 DPEP3 NTSR1 BMP8A SLC9C1 ZSCAN5C USH2A CHRND KLK15 RARRES1 HTRA4 ATP13A3 COL26A1 PDGFRB SEC14L4 ZHX1-C8orf76 ELFN2 IBSP ADAM7 MSI1 SLC4A9 KRT39 EFCAB3 AURKA PRR23A CILP2 MESP1 LOX CBX2 ROPN1 XKR7 TTLL9 ELOVL3 TNFSF4 PABPC1L SEMG2 PPP1R1B RTBDN SOX4 KRTAP5-8 OTX1 HHLA1 CHRNB3 RSPH14 TNFRSF11B RXFP4 PSORS1C1 MSX1 TSGA13 BYSL PLEKHD1 KCNE3 PF4 PIWIL3 CETN1 ANKRD13B POLD3 NOP58 DSN1 SLC38A8 KCNJ6 CBY2 CENPW CCT2 GLRA1 SAA2 SLC22A24 ALG3 CDC7 HAUS7 HSPD1 PSKH2 COL5A2 DLX4 BLM OBP2A MYH8 TDRD12 KRTAP3-3 CD200R1L DNMT1 RAB40AL CYP2W1 H2BC12L GJD4 CRYGA FOXRED2 PVALEF CHEK2 KRT23 KRTAP5-4 SOX9 ST18 ANLN SERPINF2 PLEKHS1 CCR8 CATSPER1 CENPM TRAPPC3L CDC6 GUCA1A FOXH1 UPK3A PLPP2 SYCP2L RAB15 TAS2R38 CHCT1 GABRA6 OOSP2 MAGEA9 TUBA3E KIF20A CHRNA1 ULBP3 SMIM36 CENPF DYDC1 GSTT4 XAGE1B EDN1 FAAP24 CENPO M1AP INSYN2B C2CD4D RAB42 CCL15 CIP2A FEN1 SLC45A2 OR4C5 SLC36A2 TERB1 CDKL4 OR2B2 NCAPG FIMP1 KIF2B KCNH8 TREM1 CLDN1 HJV TSPY2 NOX4 SKP2 KRT81 XAGE2 CENPA NKD2 PRR27 CSN1S1 CCER1 SHOX MAGEA2B LRRC9 SPC24 NFKBIE CHST4 ECT2 SLC22A31 MCIDAS MGAT4D KIAA1210 HYAL4 CLDN14 APMAP TBC1D30 LY6L HELLS PABIR2 CLSPN OSCAR P4HA3 KRT83 MAGEA4 ILDR1 H2BC10 MUCL1 HSD3B2 ZDHHC11 COL5A1 ZBBX KRTAP26-1 TBC1D28 CDCA3 SLC6A3 SSX4B AATF SLC13A5 GPR84 C2 SPMAP1 CLDN2 SH2D4B GAGE12H IGDCC3 PIWIL4 SPANXB1 MAGEA9B PIGW ULBP1 NR5A1 WNT8A STPG4 TLX3 ARID3A WDR93 RUMY3 PON1 HUNK PRKACG ARHGAP39 UNC13A CNBD2 ZNF560 WDR38 CHTF18 DAZL GPR137C EGR4 ABCB11 ACSM2B SOHLH1 TBC1D21 TMEM272 MYCN F2R BSPH1 E2F3 PAX3 CDH7 IGSF6 MORN3 MYOM3 HROB DMBX1 RETREG1 SP8 TRH PLPPR3 FABP6 ASPHD1 MMP7 NUF2 PODXL2 LCE1E CEP72 NFE2 RUNX1 OTOL1 MYBL2 AGMAT IFI44L GPR143 ARID3C PGF TENT5D IZUMO2 VCAN NOP56 ZNF716 C9orf50 LYZL6 RSKR RFX4 CYP11B2 TEX44 PXYLP1 CCNO WFDC8 RAD51 LZTS3 SLC39A10 HSPA6 DNAJC2 PKD1L1 GRIN2B PAEP AURKB RNF182 CCDC138 MACROD2 KNL1 PLK1 DACH1 THBS2 PF4V1 TCHHL1 TREML1 FCGR3A CFAP99 CST5 DDX53 ZIC5 GTSE1 ELSPBP1 MCTS2 IGF2BP1 ICAM5 LEMD1 SSC4D TARM1 MAGEA12 NUDCD1 PRAC2 FAM170A TTLL13 C18orf54 GABBR2 P2RY6 IL24 HOXD10 QTGAL OR56A3 PARD6B QSOX2 HEATR9 PSG9 PRAMEF19 SIX3 ASS1 LYZL2 AADACL3 CCDC198 IFNK PPAT ADAM2 PCP2 EVX1 OR10W1 RMI2 ORC1 SH2D6 IL17RB MASTL TMEM52B WFDC13 PPP1R27 SLX4IP HOXD13 KLHL32 LARGE2 POTEM SMTNL1 GRM1 POU3F2 PRKCG OR9A4 LBX2 TEX11 HOXD12 APOC1 CSF2 LRRN1 GABRB1 NPFFR2 DKK1 MCM7 CCL3 SSX5 NDC1 ZNF124 MKI67 C2orf78 GPRIN3 SLCO6A1 DLEU7 FGF4 CCDC38 PRSS41 COX7B2 CLEC1B TRIP13 LRRC46 SNRPF OSBPL3 RFC3 SEMG1 MAGEA6 KRTAP4-1 CACNA1D PADI2 POP1 RNASE2 C7orf33 HOXD9 PAX2 SLC9C2 KIF18B C9orf43 DNA2 ADGRG1 ZWILCH MTBP PRR23B CRIPTO FAM186A H3C7 FBXL6 TRIML1 FUT4 PROX1 ELF5 NLRP5 H2AC21 CDH12 PGBD5 TMEM44 BIRC5 PLAU AFP HECW1 PRRX2 NLRP8 POU2AF3 PUS1 H2BC17 CPB2 CHRNA6 IL17C EN1 TNFRSF12A PRDM13 AMH LAPTM4B SYT8 OR7G3 PNPLA3 CXCL10 TMTC4 SPATA31A1 KIAA2012 SMC1B LRRC72 TTLL4 CT45A3 CT83 PANX3 H1-3 HSPE1 DEFB123 ITGA11 OR11A1 CCNI2 ANKRD33 ATP6V0D2 SPZ1 PILRB H2AC14 TTYH1 CCDC34 UGT2B10 SLC22A14 ARFGEF3 TCF23 DEFB116 GPRC6A TSPEAR MMP13 ART1 TBX4 FGF8 EPYC FTCD TRIB3 SSX2 HSPH1 MAGEB10 TNNC1 TESMIN OR4N2 LEF1 PDCD2L DONSON VRTN ZIC4 CXCL11 CFHR1 RECQL4 TM4SF1 PMFBP1 RAB39A SCML1 CYP2B6 PLPPR4 IL32 CHST13 KIF4A FEZF1 ITIH2 SPDYE2B SYCP1 LHB C5orf34 KRT75 POU5F1B BRDT ATP11A CYP19A1 TROAP RIBC2 FAM131B FBXO47 HTR1F C10orf67 CXCL16 LCTL ASB4 DAOA C1QTNF8 HAVCR2 COL11A1 FOXJ1 CTAG1B SERPINC1 CDC45 TTLL2 GEN1 ZC3H11D DCDC1 UGT2B4 GINS2 STAT1 NEURL3 LRRIQ4 PLA2G2E GAD2 GINS1 FIRRM DRC7 TNFSF11 VAX1 FKBP10 PIF1 TMEM200A PDCL2 ENTPD6 ADAMTS7 MFSD2B MEIKIN FGG TFRC BAAT NPM2 H2BC9 AFM XKR3 TIPIN BORA ULBP2 EPSTI1 CHDH SAPCD1 C1orf141 MFHAS1 PALM2AKAP2 DACT2 STEAP1 IDI2 SPATA12 SLCO4A1 UBE2T MAGEB6 APOL5 TKTL1 HENMT1 SCN5A LPCAT1 EPCAM SPATA32 CITED1 PNPT1 CLDN12 PKD1L3 CFTR SHOX2 OPN5 FAM9A LIPC NOX3 RRM2 TPRX1 VEGFA UGT2A1 ISX SASS6 H2AC17 SP7 CCL7 UAP1L1 C1QL4 CTCFL TRIM42 RLN2 CT45A10 OLR1 DDIAS SLC9A5 LGALS2 KRT28 COCH SLC39A8 FAM47A TNS4 L1TD1 PLAUR TBC1D26 LMX1B CKS2 SMIM23 PNMA5 PDE11A CCDC190 CSTL1 CRP H2BC26 FAM24B SPDYE5 DNASE2B MYLK2 ACBD7 CDC25C MINAR1 KIF26A KRT84 STK31 GAGE2A CPNE7 SPON2 PAQR4 SATB2 SNX10 GLDC HPRT1 SSX7 RUMY2 RASGRF1 PAGE2B CENPU C20orf144 FZD2 CP CAGE1 TCHH H3C8 WDR97 KRTAP5-10 ARHGEF38 SLAMF8 EXO1 CHEK1 ADAM32 SFTPA2 FBXW12 ANOS1 BECN2 UBE2C UPB1 TF TUBB3 MC1R IL18BP SERPIND1 MSLN PBOV1 OR7C1 VCX ESCO2 MAT1A IQCF2 ZNF695 HSPE1-MOB4 TRAIP ADAP1 MMP26 C1orf87 CLPSL2 PPIAL4G WFDC6 KCNS1 PYCR3 CENPK TLR2 H2AC12 IFITM10 CFAP251 PRPS1L1 ANXA13 PATE4 INHBE S100A3 SMIM45 DLX6 CENPL SVOPL PSMB11 KCNG3 THEM6 OR51B5 H2BC14 SSX2B MAGEB1 STC1 FGB ASZ1 GAGE1 PAICS TRIM60 NCAPG2 H3-4 WDR72 PRR7 DCAF8L2 KNSTRN FATE1 LIM2 LYZL1 GRIN2D KRT7 EVX2 SEZ6 TOP2A NLRP4 SFTPB TMEM207 SMC2 FOXD4L1 HOXA13 TRIM64B TMEM72 ADAMTS20 KIF4B PRDM9 BOLL RIPPLY1 ASIP KCNH4 NLRP13 NCAPH PRB3 CFAP52 GDF3 MMP12 AVIL IGFN1 DRD3 POU5F1 TBC1D31 SPAG11A COL9A1 POLQ BNIP5 LOXL2 SOX14 APLNR F12 FNDC1 OR1J4 SULF1 ABHD12B CFAP74 LCN12 RETN OPRD1 OLAH MET KIF15 CENPI CBX3 TMC5 KLK3 DNAI2 C20orf202 H2AC25 ANHX SCGB3A1 FKBP6 DAW1 ST8SIA2 PDE6H PLPP4 COL11A2 TRIM71 CEACAM16 NPPB MICB EFCAB12 TYMP MANSC4 MAJIN IL27 TGIF1 LHX9 ZNG1F SCN8A NXPH1 KLK1 CLDN3 MS4A13 RAB19 FANCD2 PLK4 GPRC5A TSPY1 GNGT1 IRGC GPR158 HHEX LBP FGF17 FANCI BHLHA9 HPCA CHST1 FIGNL1 DDX4 SYT13 STMND1 LRFN4 SYT7 OR7C2 HMGB3 ADAM12 CBFB NAA11 GRM2 DOC2A TMEM74B CFAP77 CDCA5 CCL20 C8B IQCH CGB3 TAS2R39 SH2D5 ABHD11 TGIF2-RAB5IF LYG2 CGREF1 BSX PROKR2 KAT2A BPIFB3 MYL10 TRIML2 CCNB1 MYBPH TEX55 TNFSF9 AP1S3 HAPLN3 AIRE PAX8 GDPD5 CHRNA9 DCAF4L2 SGO1 NKD1 HSD3B1 H2BC15 RNASEH2A INHBB SHCBP1 LHX3 CLCN1 FIBCD1 CACNG5 TIMP1 TOMM34 CKAP2 H2BW1 COL9A3 FOXB1 CER1 CD276 UCMA ARSL ATP8B3 FCER1G PAGE4 CCDC175 GARIN3 ITIH6 TAP1 AFF2 RHO TMEM145 INHBA METTL27 PNLIPRP1 OR10J5 OR5BS1 KIF12 MIS18A AGT SLCO1B3 PCDHA12 GARIN5B CR1L TEX13B IGF2 KASH5 FOXC1 POTEC LRGUK KCTD19 CCN6 KRT26 IQCF1 ZMYND15 VMO1 WDR62 ANP32D PAFAH1B3 USP26 C2orf15 ZNF541 PPM1N IFI6 PSG8 PBX4 CCL16 WNT8B SPDYC MEIOSIN COL10A1 FOXD2 FAP FBXO5 XKR5 SMIM35 FGF21 TIGD1 S100A7A VGLL1 IER5L PTTG1 SLC17A1 ADCY10 OTP ZWINT PRAMEF18 AMELX SIX1 XAGE5 FABP7 HGH1 RAB6D IDO2 THY1 NEIL3 TRHR FOXI1 HOXA9 VCX3B TSACC NUSAP1 IPO4 LMNB2 ZNF735 GARIN5A PROM1 RCN1 EN2 TMEM63A VWA5B1 PCDHB8 TEDC2 H4C5 CENPN MAP3K21 TP53I11 RSPH10B2 SAMD7 CCL26 PRR11 MTHFD2 ZNF761 LAMA3 MYT1 TPTE FGF19 ZAR1L TERB2 HAVCR1 NKX2-1 PLPPR1 ZNF722 ALKAL1 SINHCAF ANKRD61 RFPL2 PLA1A EFCAB8 CA8 SYNE4 CCNF TRIM59 DNASE1L2 BPIFA3 ZAN EGFL6 CFAP47 SLC20A1 KCNK15 PRDM12 TNNI2 TMEM213 TNFRSF9 RNF17 LDHC PAX4 POLR1G PXT1 CFAP157 MBL2 HTN1 ZNF479 HAMP AQP2 CDCA7 HJURP GABRG3 C1QTNF6 ALG1L2 CDH24 SLC12A8 XRCC2 TFAP4 CCNB2 KRTAP5-3 CDT1 C2orf72 TLE7 FGFRL1 GLRA2 GBP5 ZNF679 POLE2 SLC6A18 ARHGAP11A OR6T1 NFE2L3 ZSCAN5B LRTM3 OR7G2 CYLC2 BSND TMEM26 LGR6 GRK7 CATSPER2 SLC22A16 MAEL ZNF697 LILRB4 MORC1 TIMELESS SPATA3 KCNN4 APOF ELOVL2 OR1Q1 GFRAL ZNF280A ECEL1 PRR23C LY6E SPATA17 MYO7A IYD IL4 FTHL17 LBX1 CSAG3 BRCA1 MNX1 TMPRSS3 HTR3E OR8D4 PAPOLB UCP1 HNF1A KCNC3 SYT12 METTL1 CHAF1B SPINK14 ZNF724 POTEH PON2 ARHGAP8 KCNA7 PCLAF SYCE3 MAGEA1 LSR CXorf65 RBM46 ODAD1 CGB2 DRAXIN STAC3 BGN CDC25B CDK1 CELSR3 ZDHHC23 TFDP3 SPARC RGSL1 PRAMEF17 GSG1 ANKRD34B TNNT1 NT5DC4 MDFI FAR2 MIEN1 TEKT1 SLC17A2 DDX11 LAMP5 PIK3AP1 CFAP92 FOXM1 LY6G6D PTH2R PON3 SERPINA6 C1QL2 RSPO4 GABRR1 NEK5 CTAG1A PPM1H OR1G1 JPH1 KISS1 KRTAP1-4 IGF2BP3 NEB ADGB USP29 NPSR1 H2AP HOXA11 ALG8 HORMAD2 ANKRD18A CREB3L1 SPANXD MUC5B INHA SLC17A9 RDM1 TRPM2 CT45A5 CCDC83 POU4F3 HPDL NANOS2 FAM133A SLC13A1 ARL6IP1 CPXM1 SLC7A10 SLCO1B3-SLCO1B7 MCM8 ZNF99 UROC1 MAGEA3 PAGE1 MACC1 TMEM202 ASCL2 NRCAM MAS1 LY6G6F ZNF114 IGF2BP2 NXPH4 OR2I1 CATSPERB TMEM176A DNAH6 KRT17 KLF1 OR52W1 PRR5L STMN1 OR8D1 PATE3 MMP20 DCBLD1 WEE2 CHI3L1 TNNI3 SYCP2 PYCR1 KCNK4 ZFP42 TRPM8 LAMA1 HK3 TTK AIFM3 FRMD7 H2AC16 ITGAD CKAP2L CEL WFDC2 LEUTX CCL18 DPF1 USP17L7 MAGEA8 TMEM132A UCN CALHM3 LIN28A SLC19A3 OSMR SPMIP9 TK1 THPO NCAN MUC19 CYP2A13 AQP8 GALNTL5 ACRV1 OBP2B COX6B2 DRC1 ANKUB1 SOST SYT14 ZNF367 PMCH SLC1A5 PGM2L1 PODNL1 STAMBPL1 OR1M1 LACTB2 BAMBI SERPINH1 CYP17A1 HMMR TKTL2 NXT2 KRT18 BTG4 BEST3 MAD2L1 IFNG MAGEB3 SLAMF9 FCHO1 TMCO2 LUZP4 OLFM2 LEFTY1 MAGEB2
